Paper: PMC5107238
Source: Rummagene, which extracts columns of genes from supplementary tables. Genes are given as human symbols even where the study used another organism, and not in the table's order.

Column: 2152847.f2.xlsx-Sheet1-Unnamed_4
Genes (189): ADGRB2 AFG1L AK9 ANKRD6 APCS ARMC2 ASCC3 ATG5 ATP1A2 ATP1A4 ATP6V1H BACH2 BEND3 BRIX1 CA6 CASP8AP2 CASQ1 CASZ1 CCDC152 CCDC28B CCL28 CCNC CD164 CD24 CD244 CD48 CD84 CDC25C CDC40 CEP57L1 CFAP45 CHCHD7 CIMAP3 COL16A1 COPA COQ3 CRP DAB2 DCAF8 DCDC2B DDO DUSP23 EGFLAM EGR1 EIF3I ENO1 EPHA7 ETF1 FABP3 FAM167B FAM53C FAXC FBXL4 FBXO4 FCRL6 FHL5 FIG4 FOXO3 FSTL4 FUT9 FYB1 GABRR2 GALNT13 GDNF GHR GJA10 GPR157 GPR6 GPR63 GRIK2 GRIK3 H6PD HACE1 HCRTR1 HMGCS1 HSPA9 IGSF8 IGSF9 IKZF2 IL7R IQCC KCNJ10 KCNJ9 KDM3B KHDRBS1 KLHL32 LCK LIFR LIN28B LY9 LYN LYPLA1 LYRM2 MANEA MAP3K7 MCHR2 MDN1 MEAF6 METTL24 MICAL1 MMS22L MOS MRPL15 MSTN MTMR9 NCSTN NDUFAF4 NHLH1 NIPBL NKAIN1 NNT NR2E1 OPRK1 OR10J1 OR10J5 OSMR OSTM1 OXCT1 PDSS2 PEA15 PEF1 PENK PEX19 PIGM PLAG1 PLCXD3 PNISR POPDC1 POPDC3 POU3F2 PPIL6 PRDM1 PRDM13 PREP PRKAA1 PRLR PTGER4 PTP4A2 PUM1 QRSL1 RANBP3L REEP2 RERE RGS20 RPL37 RPS20 RRAGD RTN4IP1 SCML4 SEC63 SELENOP SERINC2 SESN1 SIM1 SLAMF1 SLAMF6 SLAMF7 SLAMF8 SLAMF9 SLC1A3 SLC22A16 SLC2A5 SLC45A2 SMPD2 SNRNP40 SNX3 SOBP SPAG16 SPEF2 SPOCD1 SPSB1 TAGLN2 TCEA1 TGS1 TINAGL1 TMEM234 TMEM39B TMEM68 TSTD3P TTC23L UFL1 USP45 VANGL2 VSIG8 WASF1 WDR70 ZBTB24 ZC3H12A ZCCHC17
